Paper: PMC9584938 (part 2 of 2)
Gene lists read by software from the paper's tables and supplementary files (Rummagene). Names were converted to human gene symbols, whatever the organism studied; row order is not kept.

Column: 41467_2022_33951_MOESM6_ESM.xlsx-1_All_XLs_5__FDR-GeneNameB
Caption: peptide fractionation, and analysis by LC-MS/MS (Fig. 1a). Analysis of the XL-LC-MS/MS dataset with XlinkX**3**  Dataset 3
Genes (1008): ABCB1, ABCB6, ABCC4, ABLIM3, ACADM, ACAT1, ACCS, ACIN1, ACOT1, ACP2, ACSL3, ACTG1, ACTR1A, ADGRF5, ADGRL2, AFDN, AFG2A, AFTPH, AHNAK, AIFM1, AIRIM, AK2, AK4, AKAP1, ALB, ALCAM, ALDH18A1, ALDH1B1, ALDH1L2, ALDOA, ALG13, ALOX15B, ALPK2, AMER2, AMFR, AMPD3, ANKLE2, ANKRD11, ANKRD18A, ANKRD24, ANXA2, ANXA4, ANXA5, ANXA6, AOPEP, AP2A1, AP2B1, AP2M1, APLP2, APMAP, ARAP1, ARFGEF1, ARFGEF2, ARG1, ARGLU1, ARHGAP19, ARHGEF5, ARL6IP4, ARL8B, ASAH1, ASB17, ASH1L, ATAD3A, ATF7IP2, ATL2, ATOSA, ATP10A, ATP10D, ATP1A1, ATP1B3, ATP2A2, ATP2B1, ATP2B4, ATP5F1A, ATP5F1B, ATP5F1C, ATP5F1E, ATP5ME, ATP5PB, ATP5PD, ATP5PF, ATP5PO, ATP6V0A1, ATP6V1A, ATP6V1B2, ATP6V1D, ATP6V1E1, ATP6V1E2, ATP6V1G1, ATP8B1, ATP8B2, ATR, ATXN7L1, B2M, BAHCC1, BAIAP3, BASP1, BCAP29, BCAP31, BCAT2, BCKDHA, BCKDK, BCLAF1, BICD2, BIRC6, BLOC1S1, BPNT2, BSG, BTBD7, BTF3L4, C1QBP, C1orf94, C2orf78, C5, CACTIN, CALR, CALU, CAMK2D, CANX, CAP1, CAPN8, CAPZA1, CAPZB, CARMIL3, CARNMT1, CASK, CASQ2, CAT, CCDC124, CCDC170, CCDC47, CCDC7, CCNE2, CCPG1, CCT2, CCT3, CCT5, CCT6A, CCT6B, CCT7, CD55, CD58, CDC42BPB, CDH7, CDK13, CDK2, CEP131, CEP152, CEP170, CEP85L, CFL1, CGN, CGNL1, CHCHD3, CHD1L, CHD4, CHD7, CHEK2, CHFR, CHID1, CHORDC1, CHST4, CKAP4, CKMT1A, CLCN7, CLPB, CLPP, CLPX, CLTC, CNOT6, CNP, CNPY2, COA3, COA7, COG2, COMT, CORO1B, CORO1C, COX17, COX4I1, COX5B, COX6C, CPAP, CPNE1, CPNE7, CPOX, CPT2, CPVL, CS, CSMD2, CSNK1G1, CSTF3, CTNND1, CTPS1, CTSC, CTSD, CWF19L2, CXADR, CXorf38, CYB5B, CYB5R3, CYP1A2, CYSLTR2, DAP3, DBT, DDOST, DDX1, DDX10, DDX21, DDX52, DENND1B, DENND6A, DGKG, DHCR7, DHX29, DHX9, DIAPH2, DKC1, DLD, DLST, DMD, DNAJA3, DNAJC13, DNASE2, DND1, DNHD1, DNM2, DPF3, DRC2, DSC3, DSE, DSG2, DSP, DTNB, DTX3L, DYNC1H1, DYNC2H1, ECHS1, ECI1, EDF1, EEA1, EEF1A2, EEF1B2, EEF1D, EEF1E1, EEF1G, EEF2, EFNB1, EFTUD2, EHD2, EIF2B3, EIF2S3B, EIF3C, EIF3I, EIF4A1, EIF4A3, EIF4B, EIF4E, EIF4G1, ELAPOR2, ELOA, EMC2, ENO1, EP400, EPB41, EPB41L2, EPHA6, EPHX1, ERCC4, ERH, ERICH1, ERLIN2, ERP29, ESF1, ESYT1, ESYT2, ETDC, ETFA, ETFB, EVC, EZR, F11R, FAM32A, FBL, FDX1, FGF2, FGGY, FH, FHAD1, FKBP8, FLNA, FLOT1, FLOT2, FNBP1, FOXA3, FSD1L, FSIP2, FTL, FZD9, GAL3ST1, GALNT2, GALNT7, GAPDH, GATB, GATD3, GBP4, GCSAML, GFRA1, GFRA2, GGH, GLA, GLB1, GLG1, GLRX5, GLS, GLUD1, GLUD2, GM2A, GMEB2, GNA11, GNAI3, GNB1, GNB2, GNB4, GNG12, GNG5, GOLGA3, GOT2, GPAT4, GPC1, GRHPR, GRPEL1, GSDMB, GSS, GTF2I, GTF3C1, GTPBP10, H1-10, H1-2, H1-4, H1-5, H2AC11, H2AC14, H2AC18, H2AC20, H2AC25, H2AC4, H2AC6, H2AC7, H2AX, H2AZ1, H2AZ2, H2BC11, H2BC12, H2BC13, H2BC17, H2BC18, H2BC21, H2BC5, H2BC9, H3C15, H4C1, HACD3, HADH, HADHA, HADHB, HDAC2, HDHD5, HDLBP, HEATR1, HECTD1, HEXA, HEXB, HGS, HIP1, HK1, HLTF, HMG20A, HMGA1, HMGB1, HMGB2, HMGB3, HMGCL, HMGN2, HMGN3, HMGN4, HMOX2, HNRNPA1, HNRNPA2B1, HNRNPAB, HNRNPC, HNRNPD, HNRNPDL, HNRNPK, HNRNPL, HNRNPM, HNRNPU, HOOK1, HORMAD1, HOXB3, HS2ST1, HSD17B4, HSD17B7, HSP90AA1, HSP90AB1, HSP90B1, HSPA1B, HSPA4, HSPA5, HSPA8, HSPA9, HSPD1, HSPE1, HTR2B, HYOU1, IARS1, IARS2, IDH2, IDH3A, IDH3G, IFNK, IFT122, IGF1R, IGF2BP1, IGF2R, IKBIP, IMMP2L, IMMT, INF2, INPP5D, INSL6, INSR, INTU, IQCE, ISG20L2, ITGA1, ITGB1, ITPR2, KAT6B, KDR, KHDRBS1, KIF14, KIF21A, KIF23, KIF4A, KIF5B, KIFBP, KIN, KRCC1, KRT1, KRT7, KRT79, KTN1, LAMA4, LAMB1, LAMTOR1, LAMTOR2, LAMTOR3, LAMTOR4, LARS2, LDHA, LDHB, LIG3, LIMA1, LIN7C, LMAN1, LMBRD1, LMNA, LMNB1, LMNB2, LNPK, LONP1, LOXL2, LPIN3, LRPPRC, LRRC59, LRRC63, LVRN, LYVE1, LZTS3, MACF1, MACROD1, MAGEB6, MAGOHB, MAGT1, MANF, MAP1B, MAP3K20, MAP7D2, MAP9, MATR3, MCAM, MCCC1, MCCC2, MCM2, MDH1, MDH2, MED13L, MED26, MEGF8, MESD, MEST, MET, MIA2, MICALL1, MIDN, MIPEP, MIX23, MKRN2, MLEC, MLF2, MLLT1, MMAB, MMGT1, MMP24, MOB2, MON2, MPDZ, MPEG1, MRC1, MRM3, MROH1, MRPL10, MRPL12, MRPL16, MRPL37, MRPL38, MRPL45, MRPL46, MRPL51, MRPL52, MRPS14, MRPS18B, MRPS22, MRPS27, MRPS34, MRPS35, MRPS7, MRPS9, MSH2, MSN, MTERF3, MTHFD1L, MTOR, MVP, MXRA7, MYCBP2, MYDGF, MYH10, MYH7B, MYH9, MYNN, MYO1E, MYO3B, MYO6, MYOC, NAGLU, NARS1, NBEAL2, NDUFA10, NDUFA13, NDUFA2, NDUFA5, NDUFA7, NDUFA8, NDUFA9, NDUFB5, NDUFB7, NDUFB9, NDUFS1, NDUFS3, NDUFS7, NDUFV1, NDUFV2, NEB, NECTIN2, NEFL, NEFM, NEK1, NENF, NFAT5, NFE2L3, NFS1, NIPSNAP1, NIPSNAP2, NME2, NNT, NOC2L, NOC3L, NOLC1, NONO, NOTCH1, NPM1, NRAP, NRBF2, NRK, NSF, NT5DC2, NUCLEOLIN, NUDCD1, NUDT4, NUMA1, NUP50, NUP85, OAT, OCIAD1, OCLN, OGFR, OPTN, OSBPL3, OSBPL8, OSBPL9, OXCT1, P2RY13, P3H3, P4HA1, P4HB, PA2G4, PABPC1, PABPC1L2A, PABPC4, PAICS, PAK1IP1, PARD3, PARP1, PARP2, PARP6, PAX6, PCID2, PCK2, PCP4L1, PDAP1, PDCD4, PDE6B, PDHA1, PDHB, PDHX, PDIA3, PDIA4, PDIA6, PFAS, PFN1, PGAM5, PGK1, PGRMC1, PGRMC2, PHB1, PHB2, PIK3C2G, PKM, PLD1, PLEC, PLEKHG5, PLEKHH2, PLEKHO1, PLS3, PLXNB2, PM20D2, PMPCA, PNKP, PNN, PNPT1, POFUT1, POGLUT3, POLA1, POLE, PPAN, PPFIA1, PPIA, PPIAL4A, PPIB, PPIF, PPP2CA, PPT1, PPT2, PRCP, PRDM7, PRDX1, PRDX2, PRDX4, PREB, PRKACB, PRKCSH, PRKDC, PRLR, PROS1, PSAP, PSAT1, PSD3, PSIP1, PSMA6, PSMA7, PSMB3, PSPC1, PTCH1, PTK7, PTPRF, PUS1, R3HDM2, RAB10, RAB11A, RAB11B, RAB11FIP1, RAB18, RAB23, RAB44, RAB5B, RAB5C, RAB7A, RAD51D, RALA, RAN, RANGAP1, RASGRP4, RAVER1, RBBP6, RBIS, RBMX, RCC2, RCN1, RCN2, RDH11, RDX, REEP5, REL, RFX1, RIDA, RNASET2, RNF103, RNF216, RNF5, RP9, RPA1, RPA2, RPL10, RPL10L, RPL11, RPL12, RPL13, RPL13A, RPL14, RPL18, RPL19, RPL21, RPL24, RPL26L1, RPL27, RPL29, RPL3, RPL30, RPL32, RPL34, RPL35, RPL35A, RPL36, RPL36AL, RPL39, RPL4, RPL5, RPL6, RPL7A, RPL8, RPN1, RPS11, RPS12, RPS13, RPS15, RPS19, RPS2, RPS21, RPS23, RPS25, RPS28, RPS29, RPS3A, RPS4X, RPS5, RPS7, RRAGA, RRBP1, RRM2B, RRP12, RRP7A, RUSC2, S100A10, SACM1L, SAFB, SAMD14, SAMM50, SAP18, SARS2, SBF2, SCAF1, SCAF11, SCAMP2, SCAMP3, SCAPER, SCCPDH, SCFD1, SCN11A, SCPEP1, SCRIB, SDF2, SDHA, SDHB, SEC22C, SEC61B, SECISBP2, SEPTIN1, SEPTIN2, SEPTIN8, SERBP1, SERF2, SERP1, SERPINF1, SERPINH1, SET, SETD6, SFPQ, SFSWAP, SFXN2, SHCBP1L, SHMT2, SLC13A5, SLC16A1, SLC1A3, SLC1A5, SLC25A11, SLC25A13, SLC25A5, SLC25A6, SLC7A5, SLC9D1, SLCO6A1, SLF2, SLMAP, SLTM, SMC1A, SMC3, SMC4, SMPDL3A, SND1, SNRNP200, SNRNP70, SNRPD2, SNTB1, SNX29, SOD1, SOD2, SOX2, SP100, SPCS3, SPON2, SPTAN1, SPTBN1, SPTLC1, SRL, SRPRB, SRRM2, SRSF10, SRSF5, SRSF9, SSB, SSR3, SSRP1, ST13, STEAP2, STIP1, STMN1, STMN3, STX12, STX16, STX7, STX8, STXBP5, SUCLA2, SUCLG1, SUCLG2, SULF2, SULT1A2, SUPT16H, SYCN, SYCP2, SYNCRIP, SYNPO, SYTL5, TACO1, TAF3, TARS2, TBATA, TBL2, TCOF1, TCP1, TECPR2, TECR, TEX264, TFAM, TFRC, THOC2, THOC3, THOC5, THUMPD1, TIMCC, TIMM13, TIMM8B, TJP1, TJP3, TKT, TLN2, TM9SF1, TM9SF2, TMED5, TMEM132D, TMEM9, TMF1, TMPO, TMX2, TNKS, TOMM70, TP53, TPI1, TPM3, TPM4, TPTE2, TRAP1, TRDN, TRIM28, TRIM68, TRMT2B, TRO, TRPC7, TRPS1, TSFM, TTC28, TTC3, TTN, TUBB, TUFM, TXNDC12, TXNDC5, U2AF2, UBC, UBE2N, UBE2V2, UBTF, UBXN4, UFC1, UGGT1, UGP2, UGT2A3, UNCX, UPF1, UPF3B, UQCRB, UQCRC2, USP2, USP39, USP40, UTP20, UTRN, VAMP3, VAPA, VAPB, VARS1, VCP, VDAC1, VDAC2, VDAC3, VEGFA, VIM, VPS13C, VPS26B, VPS39, VTI1B, WARS2, WASHC4, WDR3, WDR88, WIPF2, WNT5A, WWC3, XPC, XRCC1, XRCC5, XRCC6, YARS2, YBX1, YWHAB, YWHAE, YWHAG, YWHAZ, ZBED11, ZC3HAV1, ZDHHC5, ZFHX2, ZFP1, ZFP28, ZFP37, ZFYVE16, ZNF175, ZNF292, ZNF311, ZNF341, ZNF432, ZNF445, ZNF587, ZSCAN29, ZSWIM8

Column: 41467_2022_33951_MOESM6_ESM.xlsx-2_All_XLs_1__FDR-GeneNameA
Caption: peptide fractionation, and analysis by LC-MS/MS (Fig. 1a). Analysis of the XL-LC-MS/MS dataset with XlinkX**3**  Dataset 3
Genes (695): ABCB1, ABCC4, ABCG1, ACADM, ACAT1, ACIN1, ACOT1, ACP2, ACSL3, ACTA1, ACTG1, ACTR1A, ADAT1, ADGRL2, AFDN, AHNAK, AIFM1, AK2, AK4, AKAP1, AKAP3, ALCAM, ALDH18A1, ALDH1B1, ALDOA, ALMS1, AMFR, ANKLE2, ANKRD31, ANXA2, ANXA4, ANXA5, ANXA6, AP2A1, AP2M1, APLP2, APMAP, ARGLU1, ARHGAP35, ARHGEF28, ARL6IP4, ASAH1, ASAP3, ATAD3A, ATAD3C, ATL2, ATP1A1, ATP1B3, ATP2A2, ATP2B4, ATP5F1A, ATP5F1B, ATP5F1C, ATP5F1D, ATP5ME, ATP5PF, ATP5PO, ATP6V0A1, ATP6V1A, ATP6V1B2, ATP6V1D, ATP6V1E1, ATP6V1G1, ATP6V1H, B2M, BASP1, BCAP31, BCAT2, BCKDHA, BCKDK, BPNT2, BRSK2, BSG, C1QBP, C8orf88, CALCOCO1, CALR, CALU, CAMK2D, CAMKMT, CANX, CAP1, CAPZB, CAT, CBX6, CCDC124, CCDC171, CCDC18, CCDC47, CCT2, CCT3, CCT4, CCT5, CCT6A, CCT7, CCT8, CD55, CD58, CD59, CEP350, CEP44, CFL1, CGN, CHCHD3, CHD1L, CHD4, CHEK1, CHID1, CIMAP1A, CIT, CKAP4, CKB, CKMT1A, CNP, COA3, COA7, COL12A1, COMT, CORO1C, COX17, COX4I1, COX5A, COX5B, COX6C, CPNE1, CPOX, CPT2, CPVL, CS, CSTF3, CTNNA1, CTNND1, CTPS1, CTSC, CTSD, CUL4A, CWC27, CXADR, CYB5B, DAP3, DBT, DDI2, DDX46, DEPDC1, DHCR7, DHX9, DKC1, DLD, DLST, DNAH11, DNAJC13, DNASE2, DST, DTNB, DUS3L, DUSP21, DYNC1H1, ECHS1, ECI1, EDF1, EEF1B2, EEF1E1, EEF1G, EEF2, EFNB1, EIF3A, EIF3I, EIF4A1, EIF4A3, EIF4B, EIF4E, EIF4G1, EMC8, ENO1, EPB41, EPB41L2, EPB41L3, EPHX1, ERH, ERLIN2, ERP29, ESYT1, ESYT2, ETFA, ETFB, EWSR1, EZR, FAM53B, FBF1, FBL, FDX1, FH, FLNA, FLOT1, FLOT2, FLRT2, FNDC3A, FTL, GABBR1, GALNT2, GALNT7, GAN, GAPDH, GAS2L3, GATB, GATD3, GBF1, GBP6, GGH, GJB3, GLA, GLB1, GLS, GLUD1, GLUD2, GNA11, GNB1, GNG12, GOT2, GPAT4, GPC1, GRHPR, GRPEL1, GTF2I, GTPBP10, H1-2, H1-4, H2AC11, H2AC18, H2AC6, H2AX, H2AZ1, H2BC11, H2BC12, H2BC13, H2BC15, H2BC17, H2BC21, H2BC5, H2BC9, H3C15, H4C1, HADH, HADHA, HADHB, HDHD5, HDLBP, HEXA, HEXB, HGS, HIP1, HK1, HMGA1, HMGB1, HMGB2, HMGB3, HMGN1, HMGN2, HMGN3, HMOX2, HNRNPA1, HNRNPA2B1, HNRNPAB, HNRNPC, HNRNPD, HNRNPDL, HNRNPK, HNRNPL, HNRNPM, HNRNPR, HNRNPU, HSD17B4, HSD17B7, HSF2, HSP90AA1, HSP90AB1, HSP90B1, HSPA1B, HSPA4, HSPA4L, HSPA5, HSPA8, HSPA9, HSPD1, HSPE1, HYOU1, IARS1, IARS2, IDH2, IDH3A, IGF1R, IGF2R, IKBIP, IMMP2L, IMMT, IQGAP3, ITGA1, ITGA2B, ITGB1, IVNS1ABP, JPH2, KGD4, KIAA0319L, KIF5A, KMT2A, KRT1, KRT9, KTN1, KXD1, LAMB1, LAMTOR1, LAMTOR2, LAMTOR3, LBP, LDHA, LDHB, LIG3, LIN7C, LMAN1, LMBRD1, LMNA, LMNB1, LMNB2, LNPK, LRPPRC, LRRC59, LRRC61, LRRCC1, LTO1, MACROD1, MAGOHB, MAGT1, MANF, MATR3, MCAM, MCCC1, MCCC2, MCM2, MDH1, MDH2, MICALL1, MINK1, MIPEP, MIX23, MKRN2, MMAB, MMGT1, MRM3, MROH2B, MRPL12, MRPL16, MRPL37, MRPL45, MRPL46, MRPL52, MRPL55, MRPS18B, MRPS22, MRPS27, MRPS34, MRPS35, MRPS7, MRPS9, MSN, MTHFD1L, MXRA7, MYBBP1A, MYDGF, MYH10, MYH13, MYH7B, MYH8, MYH9, MYLK, MYLK2, MYO3B, MYO5B, MYO9B, MYT1L, NAGLU, NARS1, NDUFA2, NDUFA5, NDUFA8, NDUFA9, NDUFAF4, NDUFB7, NDUFB9, NDUFS1, NDUFS3, NDUFV1, NDUFV2, NECTIN2, NEFL, NEFM, NENF, NFS1, NIPSNAP1, NIPSNAP2, NME2, NNT, NOLC1, NONO, NPM1, NSF, NUCB1, NUCLEOLIN, NUMA1, NUP85, OAT, OCIAD1, OCLN, OTOF, OXCT1, P4HA1, P4HB, PA2G4, PABPC1, PADI3, PAICS, PARP1, PARP2, PAX6, PCID2, PCK2, PCMT1, PDGFRL, PDHA1, PDHX, PDIA3, PDIA4, PDIA6, PEX5L, PFAS, PFN1, PGAM5, PGK1, PGK2, PGRMC1, PGRMC2, PGS1, PHB1, PHB2, PIK3C3, PIK3R3, PKM, PLCE1, PLEC, PLS3, PLXNA1, PLXNB2, PM20D2, PMPCA, PNKP, PNN, PNPT1, POFUT1, POGLUT3, POMT1, PPFIA1, PPIA, PPIB, PPIF, PPP2CA, PPT1, PPT2, PRCP, PRDX1, PRDX2, PRDX4, PREB, PRKCSH, PRKDC, PSAT1, PSMA2, PSMB5, PSPC1, PTCD3, PTK7, PTPN13, PTPRF, PUS1, RAB10, RAB11A, RAB11B, RAB11FIP2, RAB18, RAB1B, RAB28, RAB5B, RAB5C, RAB7A, RAD52, RALA, RAN, RANGAP1, RAVER1, RBBP6, RBMX, RBMXL1, RCC2, RCN1, RCN2, RDH11, RDX, REEP5, RIDA, RNASET2, RNF5, ROR2, RP9, RPA1, RPA2, RPL10, RPL10A, RPL11, RPL12, RPL13, RPL13A, RPL14, RPL18, RPL18A, RPL19, RPL24, RPL26L1, RPL29, RPL3, RPL30, RPL31, RPL32, RPL34, RPL35, RPL35A, RPL36, RPL36AL, RPL5, RPL6, RPL7A, RPL8, RPL9, RPN1, RPS11, RPS13, RPS14, RPS15, RPS15A, RPS19, RPS2, RPS21, RPS23, RPS25, RPS28, RPS29, RPS3A, RPS4X, RPS5, RPS7, RPTOR, RRAGA, RRBP1, RXRA, SAFB, SARS2, SCAMP3, SCFD1, SCPEP1, SCRIB, SDF2, SDHA, SDHB, SEC61B, SEPTIN11, SEPTIN7, SEPTIN8, SERBP1, SERPINH1, SET, SFPQ, SFXN2, SHANK3, SHMT2, SLC16A1, SLC17A7, SLC1A3, SLC1A5, SLC25A11, SLC25A13, SLC25A5, SLC25A6, SLC7A5, SLMAP, SMC1A, SMCR8, SND1, SNRNP200, SNRNP70, SNTB1, SNX29, SOD1, SOD2, SPAG17, SPCS3, SPIRE1, SPTAN1, SPTBN1, SPTLC1, SRGAP2, SRP68, SSB, SSR3, SSRP1, ST13, STIP1, STMN1, STX12, STX16, STX7, STX8, SUCLA2, SUCLG1, SUCLG2, SUPT16H, SYNCRIP, TACO1, TAF7, TARS2, TBL2, TCOF1, TECR, TESK1, TEX264, TFAM, TFRC, THOC3, TIMCC, TIMM13, TIMM8B, TJP1, TKT, TM9SF1, TMPO, TMPRSS6, TMX2, TNFAIP6, TOMM70, TPI1, TPM3, TPM4, TRAP1, TRIB3, TRIM28, TRPV6, TSFM, TUBB, TUBGCP5, TUFM, TXNDC5, UBC, UBE2V2, UBTF, UBXN4, UGP2, UNC45B, UPF1, UPF3B, UQCRC2, UTRN, VAMP3, VAPA, VAPB, VARS1, VCP, VDAC1, VDAC2, VDAC3, VIM, VPS26B, VTI1B, WARS2, WDR7, WNK1, WRAP73, XRCC1, XRCC5, XRCC6, YARS2, YBX1, YWHAB, YWHAE, YWHAG, YWHAZ, ZC3HAV1, ZDHHC5, ZIM3, ZNF618

Column: 41467_2022_33951_MOESM6_ESM.xlsx-2_All_XLs_1__FDR-GeneNameB
Caption: peptide fractionation, and analysis by LC-MS/MS (Fig. 1a). Analysis of the XL-LC-MS/MS dataset with XlinkX**3**  Dataset 3
Genes (768): ABCB1, ABCC4, ABLIM3, ACADM, ACAT1, ACCS, ACIN1, ACOT1, ACP2, ACSL3, ACTG1, ACTR1A, ADARB2, ADGRL2, AEBP1, AFDN, AFG2A, AFTPH, AGBL1, AHNAK, AIFM1, AK2, AK4, AKAP1, AKAP9, ALB, ALCAM, ALDH18A1, ALDH1B1, ALDOA, AMER2, AMFR, ANKLE2, ANXA2, ANXA4, ANXA5, ANXA6, AOPEP, AP1M1, AP2A1, AP2M1, APLP2, APMAP, ARGLU1, ARHGEF2, ARHGEF5, ARL6IP4, ARRDC3, ASAH1, ASH1L, ASPM, ATAD3A, ATAD5, ATL2, ATM, ATP1A1, ATP1B3, ATP2A2, ATP2B4, ATP5F1A, ATP5F1B, ATP5F1C, ATP5F1E, ATP5PB, ATP5PD, ATP5PO, ATP6V0A1, ATP6V1A, ATP6V1B2, ATP6V1D, ATP6V1E1, ATP6V1G1, B2M, BAIAP3, BASP1, BCAP29, BCAP31, BCAT2, BCKDHA, BCKDK, BCLAF1, BIRC6, BLOC1S1, BPNT2, BSG, BTBD7, BTF3L4, C1QBP, C2orf78, CALR, CALU, CAMK2D, CANX, CAP1, CAPZA1, CAPZB, CASQ2, CAT, CCDC124, CCDC170, CCDC7, CCT2, CCT3, CCT5, CCT6A, CCT7, CD55, CD58, CDC42EP5, CDH7, CEP135, CEP192, CEP70, CEP85L, CETN1, CFL1, CGN, CHCHD3, CHD1L, CHD4, CHID1, CKAP4, CKMT1A, CNOT6, CNP, CNPY2, COA3, COA7, COG2, COMT, CORO1C, COX17, COX4I1, COX5B, COX6C, COX7A1, CPAP, CPLANE1, CPNE1, CPOX, CPT2, CPVL, CS, CSTF3, CTNNA1, CTNND1, CTPS1, CTSC, CTSD, CXADR, CYB5B, DAP3, DBT, DDOST, DDX10, DDX52, DENND6A, DHCR7, DHX9, DIMT1, DIS3, DKC1, DLD, DLST, DNAJC13, DNASE2, DND1, DPF3, DTNB, DYNC1H1, DYNC2H1, ECHS1, ECI1, EDF1, EEF1A2, EEF1B2, EEF1E1, EEF1G, EEF2, EFNB1, EFTUD2, EIF2B3, EIF3C, EIF3I, EIF4A1, EIF4A3, EIF4B, EIF4E, EIF4G1, ELOA, EMC2, ENO1, EP400, EPB41, EPB41L2, EPB41L3, EPHA3, EPHX1, ERCC6L2, ERH, ERICH3, ERLIN2, ERP29, ESCO2, ESF1, ESYT1, ESYT2, ETDC, ETFA, ETFB, EZR, F11R, FBL, FBXL2, FDX1, FGGY, FH, FHAD1, FLNA, FLOT1, FLOT2, FSD1L, FSIP2, FTL, FZD9, GALNT2, GALNT7, GAPDH, GAS7, GATB, GATD3, GCSAML, GGH, GLA, GLB1, GLRX5, GLS, GLUD1, GLUD2, GNA11, GNAI3, GNB1, GNB4, GNG12, GNG5, GOT2, GPAT4, GPC1, GPR27, GRHPR, GSG1L, GTF2I, GTPBP10, H1-10, H1-4, H1-5, H2AC11, H2AC14, H2AC18, H2AC25, H2AC4, H2AC6, H2AC7, H2AX, H2AZ1, H2AZ2, H2BC11, H2BC12, H2BC17, H2BC18, H2BC21, H2BC5, H2BC9, H3C15, H4C1, HADH, HADHA, HADHB, HDHD5, HDLBP, HEXA, HEXB, HGS, HIP1, HK1, HMG20A, HMGA1, HMGB1, HMGB2, HMGB3, HMGN2, HMGN3, HMOX2, HNRNPA1, HNRNPA2B1, HNRNPAB, HNRNPC, HNRNPD, HNRNPK, HNRNPL, HNRNPM, HNRNPU, HSD17B4, HSD17B7, HSP90AA1, HSP90AB1, HSP90B1, HSPA1B, HSPA4, HSPA5, HSPA8, HSPA9, HSPD1, HSPE1, HTN3, HYCC1, HYOU1, IARS1, IARS2, IDH2, IDH3A, IDH3G, IFT122, IGF1R, IGF2R, IKBIP, IMMP2L, IMMT, INPP5K, ITGA1, ITGB1, ITPR3, ITSN2, JAKMIP2, JPH2, KAT6B, KDR, KIF4A, KIN, KRCC1, KRT1, KRT7, KRT79, KTN1, LAMB1, LAMC1, LAMTOR1, LAMTOR2, LAMTOR3, LDHA, LDHB, LIG3, LIN7C, LMAN1, LMBRD1, LMNA, LMNB1, LMNB2, LNPK, LRP1B, LRPPRC, LRRC59, MACF1, MACROD1, MAGEB6, MAGOHB, MAGT1, MANF, MAP3K20, MAP7D2, MATR3, MCAM, MCCC1, MCCC2, MCM2, MDH1, MDH2, MED13L, MED26, MEGF8, METTL6, MIA2, MICALL1, MIDN, MIPEP, MIX23, MKRN2, MMGT1, MOB2, MRC1, MRM3, MRPL12, MRPL16, MRPL37, MRPL45, MRPL46, MRPL52, MRPS14, MRPS18B, MRPS22, MRPS27, MRPS34, MRPS35, MRPS7, MRPS9, MSH2, MSN, MTHFD1L, MTOR, MVP, MXRA7, MYDGF, MYH10, MYH15, MYH9, MYLK, MYO15B, MYO18A, MYO1E, MYO1H, MYOC, NAALAD2, NAGLU, NARS1, NBEAL2, NDUFA2, NDUFA5, NDUFA7, NDUFA8, NDUFA9, NDUFB7, NDUFB9, NDUFS1, NDUFS3, NDUFS7, NDUFV1, NDUFV2, NEB, NECTIN2, NEFL, NEFM, NENF, NEUROD4, NFS1, NIPSNAP2, NME2, NNT, NOC3L, NOLC1, NONO, NPM1, NRAP, NSA2, NSF, NUCLEOLIN, NUDCD1, NUMA1, NUP50, NUP85, OAT, OCLN, OGFR, OPTN, OR1D5, OSBPL3, OSBPL8, OVCH1, OXCT1, P4HA1, P4HB, PABPC4, PAICS, PAK1IP1, PARP1, PARP2, PARVG, PATL2, PAX6, PCID2, PCK2, PDCD4, PDHA1, PDHX, PDIA3, PDIA4, PDIA6, PFAS, PFN1, PGAM5, PGK1, PGRMC1, PGRMC2, PHB1, PHB2, PHRF1, PKM, PLEC, PLEKHF2, PLEKHH2, PLEKHO1, PLS3, PLXNB2, PM20D2, PMPCA, PNKP, PNN, PNPT1, POFUT1, POGLUT3, POLE, PPFIA1, PPIA, PPIAL4A, PPIB, PPIF, PPP2CA, PPT1, PPT2, PRCP, PRDM9, PRDX1, PRDX2, PRDX4, PREB, PRKCSH, PRKDC, PROS1, PSAP, PSAT1, PSMA6, PSMB3, PSPC1, PTK7, PTPN14, PTPRF, PUS1, R3HCC1L, R3HDM1, R3HDM2, RAB10, RAB11A, RAB11B, RAB11FIP1, RAB18, RAB5B, RAB5C, RAB7A, RAI14, RALA, RAN, RANGAP1, RASGRP4, RAVER1, RBBP6, RBMX, RCC2, RCN1, RCN2, RD3L, RDH11, RDX, REEP5, REXO1, RGS14, RIDA, RNASET2, RNF216, RNF5, RP9, RPA1, RPA2, RPL10, RPL11, RPL12, RPL13, RPL13A, RPL14, RPL18, RPL18A, RPL19, RPL24, RPL26L1, RPL29, RPL3, RPL30, RPL32, RPL34, RPL35A, RPL36, RPL36AL, RPL5, RPL6, RPL7A, RPL8, RPL9, RPN1, RPS11, RPS13, RPS15, RPS19, RPS2, RPS21, RPS23, RPS25, RPS28, RPS29, RPS3A, RPS4X, RPS5, RPS7, RRAGA, RRBP1, RRP7A, SACK1B, SAFB, SAMD14, SARS2, SBF2, SCAMP3, SCFD1, SCN11A, SCN2A, SCPEP1, SCRIB, SDF2, SDHA, SDHB, SEC61B, SECISBP2, SEPTIN1, SEPTIN2, SEPTIN8, SERBP1, SERF2, SERPINH1, SET, SFPQ, SFXN2, SH3BP5, SHMT2, SLC16A1, SLC1A3, SLC1A5, SLC25A11, SLC25A13, SLC25A5, SLC25A6, SLC32A1, SLC44A2, SLC6A6, SLC7A5, SLC9D1, SLF2, SLMAP, SMC1A, SMCR8, SND1, SNRNP200, SNRNP70, SNTB1, SNX29, SOD1, SOD2, SPCS3, SPON2, SPRYD3, SPTAN1, SPTBN1, SRGAP2, SRRM2, SSB, SSR3, SSRP1, ST13, STAT5A, STIP1, STK25, STMN1, STMN3, STX12, STX16, STX7, STX8, SUCLA2, SUCLG1, SUCLG2, SUPT16H, SVIL, SYNCRIP, SYNPO, SYTL5, TACO1, TAF3, TARS2, TBL2, TCOF1, TCP1, TECR, TEX264, TFAM, TFRC, THOC2, THOC3, THUMPD1, TIMCC, TIMM13, TIMM8B, TJP1, TKT, TM9SF1, TMF1, TMPO, TMX2, TOMM70, TPI1, TPM3, TPM4, TRAP1, TRDN, TRIM28, TRPS1, TSFM, TTN, TUBB, TUFM, TXNDC5, UBC, UBE2V2, UBN2, UBTF, UBXN4, UGP2, UPF1, UQCRB, UQCRC2, USP2, UTRN, VAMP3, VAPA, VAPB, VARS1, VCP, VDAC1, VDAC2, VDAC3, VIM, VPS26B, VTI1B, WARS2, WWC3, XRCC1, XRCC5, XRCC6, YARS2, YBX1, YEATS4, YWHAB, YWHAE, YWHAG, YWHAZ, ZC3HAV1, ZDHHC5, ZFP28, ZFP37, ZGRF1, ZNF175, ZNF432, ZSCAN29

Column: 41467_2022_33951_MOESM4_ESM.xlsx-1_Lysosomal_Proteins-Gene_Names
Caption: whole-cell XL-LC-MS/MS studies typically cover only a fraction of the lysosomal proteome (Supplementary Fig. **1**)  Dataset 1
Genes (708): ABCA2, ABCA5, ABCB6, ABCB9, ABCC10, ABCD1, ABCD4, ABCE1, ACP2, ACP3, ACP5, ADA, ADA2, ADAM8, ADRB2, AGA, AGRN, AHCY, AHNAK, AKR1B1, AKR1B10, ANK2, ANK3, ANKFY1, ANKRD27, ANPEP, ANXA1, ANXA11, ANXA2, ANXA4, ANXA5, ANXA6, AP1B1, AP1G1, AP1M1, AP1M2, AP1S1, AP1S2, AP1S3, AP2A1, AP2A2, AP2B1, AP2M1, AP2S1, AP3B1, AP3D1, AP3M1, AP5B1, AP5M1, AP5S1, APOB, APOM, ARG1, ARHGAP45, ARL8A, ARL8B, ARRB1, ARRDC3, ARSA, ARSB, ARSD, ARSG, ARSK, ASAH1, ASS1, ATP11A, ATP11B, ATP11C, ATP13A2, ATP6AP1, ATP6V0A1, ATP6V0A2, ATP6V0A4, ATP6V0C, ATP6V0D1, ATP6V1A, ATP6V1B2, ATP6V1C1, ATP6V1C2, ATP6V1D, ATP6V1E1, ATP6V1F, ATP6V1G1, ATP6V1H, ATP8A1, ATRAID, AZU1, B3GLCT, B4GALT1, BAX, BBC3, BCAN, BCHE, BCL10, BCL2L11, BGN, BLOC1S1, BLOC1S2, BORCS5, BORCS6, BORCS7, BORCS8, BPI, BRI3, BST2, BTK, C3, C3AR1, C6orf120, C9orf72, CALCRL, CAP1, CAPN1, CAPN2, CAT, CBL, CBLIF, CCT2, CCT8, CCZ1, CCZ1B, CD164, CD1B, CD1C, CD1D, CD1E, CD34, CD63, CD68, CD74, CDC50A, CDIP1, CFTR, CHGA, CHID1, CHIT1, CHMP2A, CHMP2B, CHMP3, CHMP4B, CHMP5, CKAP4, CLCN5, CLCN6, CLCN7, CLEC16A, CLN3, CLN5, CLTA, CLTC, CMTM6, COL6A1, CP, CPLX2, CPNE1, CPNE3, CPPED1, CPQ, CPVL, CREG1, CRHBP, CSPG4, CSPG5, CST3, CTBS, CTNS, CTSA, CTSB, CTSC, CTSD, CTSF, CTSG, CTSH, CTSK, CTSL, CTSO, CTSS, CTSV, CTSW, CTSZ, CUBN, CXCR2, CXCR4, CYB561, CYB561A3, CYB5R3, CYBRD1, DAB2, DAGLB, DCN, DDOST, DEPDC5, DNAJC13, DNAJC3, DNAJC5, DNASE2, DNASE2B, DOC2A, DPP4, DPP7, DRAM1, DRAM2, DSN1, DTX3L, DYNC1H1, DYNC1LI2, ECE1, EEF1A1, EEF1A2, EEF2, EGF, EHD1, EHHADH, EIF4A1, ELANE, ELAPOR1, ENPEP, ENPP1, EPDR1, EVA1A, FABP5, FAF2, FASLG, FLCN, FLOT1, FLOT2, FMOD, FNBP1, FPR1, FRK, FRRS1, FTH1, FTL, FUCA1, FUCA2, FYCO1, GAA, GALC, GALNS, GBA1, GCA, GDAP2, GDI2, GFAP, GGH, GIMAP5, GJA1, GLA, GLB1, GLIPR1, GLMP, GM2A, GNA11, GNAI1, GNAI3, GNAQ, GNB1, GNB2, GNB4, GNLY, GNS, GOPC, GOT1, GPC1, GPC2, GPC3, GPC4, GPC5, GPC6, GPLD1, GPR137B, GRN, GUSB, GXYLT1, GYG1, HADHB, HAP1, HCK, HEBP2, HEXA, HEXB, HFE, HGS, HGSNAT, HLA-DOA, HLA-DOB, HLA-DPA1, HLA-DPB1, HLA-DQA2, HLA-DQB2, HLA-DRB1, HMGCL, HPS1, HPS4, HPS6, HPSE, HRG, HRNR, HSP90AA1, HSP90AB1, HSPA5, HSPA8, HSPG2, HYAL1, HYAL2, HYAL3, IDS, IDUA, IFI30, IFITM3, IFNAR1, IGF2R, IL1B, IL4I1, IMPDH1, IRAG2, IST1, ITFG2, ITM2C, KCNE1, KCNE2, KCNQ1, KERA, KICS2, KIT, KLHL22, KPTN, KXD1, LAMP1, LAMP2, LAMP3, LAMP5, LAMTOR1, LAMTOR2, LAMTOR3, LAMTOR4, LAMTOR5, LAPTM4A, LAPTM4B, LAPTM5, LARS1, LAT, LAT2, LDHA, LDLR, LGMN, LIPA, LITAF, LMBRD1, LNPEP, LPCAT1, LRBA, LRP1, LRP2, LRRK2, LUC7L3, LUM, LYN, LYZ, M6PR, MAGT1, MAN2B1, MAN2B2, MANBA, MAP1LC3A, MAPK1, MARCHF1, MARCHF2, MARCHF3, MARCHF8, MARCHF9, MCOLN1, MCOLN2, MCOLN3, MEAK7, MFSD1, MFSD12, MFSD8, MGST1, MILR1, MINPP1, MIOS, MLC1, MLST8, MMD, MMGT1, MNDA, MPO, MPZ, MRGPRX2, MTOR, MYL11, MYO5A, MYO6, MYO7A, NAAA, NAGA, NAGLU, NAPG, NAPRT, NAPSA, NBR1, NCAN, NCF1, NCF2, NCF4, NCOA4, NCSTN, NDUFC2, NEU1, NEU4, NFAM1, NHLRC3, NPC1, NPC2, NPPA, NPRL2, NPRL3, NR4A3, NSF, NSG1, NSG2, OCA2, OGN, OMD, ORM2, OSTM1, P2RX4, PA2G4, PADI2, PAX2, PCSK9, PCYOX1, PDGFRB, PEBP4, PGAP6, PI4K2A, PI4KA, PIGR, PIK3C3, PIK3CD, PIK3CG, PIP4P1, PIP4P2, PLA2G15, PLA2G3, PLA2G4E, PLA2G4F, PLAC8, PLBD1, PLBD2, PLD1, PLD3, PLEKHF1, PLEKHM1, PNPLA7, POFUT1, POGLUT1, PON2, PPFIA1, PPT1, PPT2, PRCP, PRDX6, PRELP, PRF1, PRKCD, PRSS16, PRSS2, PRSS57, PRTN3, PSAP, PSAPL1, PSEN1, PSENEN, PSMD1, PTGES2, PTTG1IP, PYCARD, PYGB, RAB12, RAB14, RAB22A, RAB27A, RAB2A, RAB37, RAB38, RAB39A, RAB3D, RAB44, RAB4A, RAB5C, RAB7A, RAB7B, RAB9A, RACK1, RAMP2, RAMP3, RAP1B, RASGRP1, RDH14, RETN, RHEB, RHOB, RILP, RMC1, RNASE2, RNASE3, RNASE6, RNASET2, RNF13, RNF152, RNF19B, RPS16, RPS3, RPS4X, RPTOR, RRAGA, RRAGB, RRAGC, RRAGD, RUBCN, S100A13, S100A7, SCARB1, SCARB2, SCP2, SCPEP1, SDC1, SDC2, SDC3, SDC4, SDCBP, SEC13, SEH1L, SERPINA3, SERPINB13, SERPINB3, SFTPB, SFTPD, SGSH, SHKBP1, SIAE, SIDT2, SLC11A1, SLC11A2, SLC12A4, SLC15A3, SLC15A4, SLC17A1, SLC17A2, SLC17A3, SLC17A4, SLC17A5, SLC26A11, SLC29A3, SLC2A8, SLC30A2, SLC30A3, SLC30A4, SLC35F6, SLC36A1, SLC37A3, SLC38A12, SLC38A7, SLC38A9, SLC44A2, SLC48A1, SLC49A4, SLC66A1, SLC7A14, SLCO4C1, SMPD1, SMPDL3A, SNAP23, SNAP29, SNAPIN, SNCA, SNX1, SNX14, SNX16, SNX2, SNX3, SNX6, SOD1, SORT1, SPACA7, SPG11, SPHK2, SPNS1, SPPL2A, SPPL2B, SPPL2C, SQSTM1, SRC, SRGN, STARD3, STARD3NL, STIP1, STK11IP, STOM, STS, STX12, STX3, STX7, STX8, STXBP2, SURF4, SYNGR1, SYT11, SYT7, SZT2, TCIRG1, TCN2, TECPR1, TIAL1, TLR3, TLR7, TLR8, TLR9, TM6SF1, TM9SF1, TMBIM1, TMEM106B, TMEM150A, TMEM150B, TMEM150C, TMEM165, TMEM175, TMEM179B, TMEM192, TMEM59, TMEM63A, TMEM74, TMEM79, TMEM9, TMEM97, TMEM9B, TNFAIP3, TOLLIP, TOM1, TOM1L1, TPCN1, TPCN2, TPP1, TRAPPC1, TRIM23, TRIM29, TRIP10, TRPM2, TSC2, TSPAN1, TTR, TTYH3, TUBA1B, TUBB, TUBB4B, TXNDC5, TYR, U2AF2, UBA1, UBA52, UBXN6, UNC13D, UNC93B1, USP4, USP5, USP6, UVRAG, VAMP3, VAMP4, VAMP7, VAMP8, VAPA, VASN, VAT1, VCAN, VCP, VLDLR, VMA12, VMA21, VMA22, VNN1, VPS11, VPS16, VPS18, VPS26A, VPS29, VPS33A, VPS33B, VPS35, VPS36, VPS39, VPS41, VPS4A, VTI1B, WASHC4, WASHC5, WDR11, WDR24, WDR41, WDR48, WDR59, WDR81, YWHAZ, ZFYVE26, ZNRF1, ZNRF2

Column: 41467_2022_33951_MOESM7_ESM.xlsx-1_Intra_links-GeneName
Caption: of DSSO links is ~35 Å that is helpful to validate (or infer) protein structures**4**  Dataset 4
Genes (30): ANXA2, ATP6V0A1, ATP6V1A, ATP6V1B2, ATP6V1D, ATP6V1E1, ATP6V1G1, CTSC, CTSD, GLA, GLB1, GNB1, HEXA, HEXB, HSP90AA1, HSP90AB1, HSP90B1, HSPA5, HSPA8, LAMTOR1, LAMTOR2, LAMTOR3, PPT1, PRDX1, PRDX4, RRAGA, SLC7A5, STX7, STX8, TXNDC5

Column: 41467_2022_33951_MOESM7_ESM.xlsx-2_Inter_links-GeneName_A
Caption: of DSSO links is ~35 Å that is helpful to validate (or infer) protein structures**4**  Dataset 4
Genes (10): ATP6V1A, ATP6V1B2, ATP6V1D, ATP6V1E1, ATP6V1H, GNB1, GNG12, LAMTOR1, LAMTOR5, RPTOR

Column: 41467_2022_33951_MOESM7_ESM.xlsx-2_Inter_links-GeneName_B
Caption: of DSSO links is ~35 Å that is helpful to validate (or infer) protein structures**4**  Dataset 4
Genes (10): ATP6V1A, ATP6V1B2, ATP6V1E1, ATP6V1G1, GNAI3, GNG12, GNG5, LAMTOR3, LAMTOR4, MTOR

Column: 41467_2022_33951_MOESM7_ESM.xlsx-3_Distance_Constraints-GeneName_A
Caption: of DSSO links is ~35 Å that is helpful to validate (or infer) protein structures**4**  Dataset 4
Genes (35): ANXA2, ATP6V0A1, ATP6V1A, ATP6V1B2, ATP6V1D, ATP6V1E1, ATP6V1G1, ATP6V1H, CTSC, CTSD, FLOT1, FLOT2, GLA, GLB1, GNB1, HEXA, HEXB, HSP90AA1, HSP90AB1, HSP90B1, HSPA5, HSPA8, LAMTOR1, LAMTOR2, LAMTOR3, LAMTOR5, PPT1, PRDX1, PRDX4, RPTOR, RRAGA, SLC7A5, STX7, STX8, TXNDC5

Column: 41467_2022_33951_MOESM7_ESM.xlsx-3_Distance_Constraints-GeneName_B
Caption: of DSSO links is ~35 Å that is helpful to validate (or infer) protein structures**4**  Dataset 4
Genes (34): ANXA2, ATP6V0A1, ATP6V1A, ATP6V1B2, ATP6V1D, ATP6V1E1, ATP6V1G1, CTSC, CTSD, FLOT1, FLOT2, GLA, GLB1, GNB1, HEXA, HEXB, HSP90AA1, HSP90AB1, HSP90B1, HSPA5, HSPA8, LAMTOR1, LAMTOR2, LAMTOR3, LAMTOR4, MTOR, PPT1, PRDX1, PRDX4, RRAGA, SLC7A5, STX7, STX8, TXNDC5
